Paper: PMC9341504 (part 4 of 4)
Gene lists read by software from the paper's tables and supplementary files (Rummagene). Names were converted to human gene symbols, whatever the organism studied; row order is not kept.

Column: supp_gr.276192.121_Supplemental_Table_S7.xlsx.xlsx-bed_file-CCNL2
Caption: Supplemental Material
Genes (919): NHSL3, THOC2, PDCD2, ZNF746, FBXL18, RBCK1, ALMS1, NIN, BCL7A, TBC1D31, ADARB1, ZCCHC2, MOSPD1, NBEAL1, FCHO2, WDR3, ATL2, DNAAF9, ARFGEF2, UNK, CLK2, POC5, ZNF106, CSPP1, EXOC1, SLC30A6, PNPLA8, BPTF, ZNF714, LRRC37B, FOXN3, PHF23, TBK1, PDE4D, TXNRD2, RILPL1, PRKACB, PAFAH1B1, POLG2, RAB11FIP3, PPARG, VPS13B, NCAPD3, FANCA, ARMCX3, RASA3, TNRC6C, CENPK, PTPN14, EMC2, SSH2, NT5M, FNBP4, WIPI1, RB1CC1, SETD1B, PRDM2, ANKRD42, NOC3L, SUFU, FAM217B, PPP1CC, PSD3, NUP42, NREP, FOXK2, C2CD2, SLC4A7, GUCY1A2, VPS13D, THEM4, DNAJC13, CHMP4A, FBXO3, VPS35L, ASAP1, EPN2, NOTCH3, MCC, NUP107, SSBP2, METTL3, WDR70, ATP6V0A2, ZBTB21, SCAPER, SCAI, STPG1, RARS1, BCL10, PCF11, UTP18, SMC6, GTSE1, CDK5RAP1, POLH, KAT7, MAST4, KMT2A, TANC1, TRIO, IFT81, DGKH, SPG7, CDYL2, ZMYM1, STARD13, CRACDL, DMRTA1, TRNT1, ARHGAP11A, COBL, HMBS, ZGRF1, NOM1, AFF4, AMIGO2, ZNF92, VAV3, DOCK6, SLC19A1, SAV1, BCAS2, WDFY2, OGFOD2, ARHGEF7, UVRAG, RTKN2, SULF1, ASCC3, PTRH2, GPR63, TLE1, EPS8L1, TBC1D23, IFT54, CEP89, CWF19L2, ELOVL2, CAPN15, DOCK1, DELE1, OMA1, KANSL1, UST, RFWD3, ZNF527, ITFG2, SYT12, KLC1, ENKD1, MRPL22, ZNF93, TICRR, BMPR1A, METTL2A, ARID5B, MPRIP, PVR, PREX1, ABCB8, RASA1, CBFA2T3, ZNF764, ZNF350, ARHGAP5, INPP4B, PRRC2C, KMT2D, DYNC2I1, MPHOSPH10, RPF2, UFL1, STX3, ZFC3H1, PHLPP2, NKIRAS1, RIPK1, PPP6R2, GRAMD1A, MED4, MAP7, PYM1, FOXK1, SOS2, PTK2, TCAF2, FADD, STXBP5, CNOT4, BOD1L1, ATP11B, ICE2, NOTCH1, ZBTB11, MTHFD1L, STIM2, CTR9, ZNF83, PRPF18, ZNF257, PKN2, RBM47, MYH10, DRC4, ANKRD12, MFAP1, INCENP, RET, PARD3, TMEM209, SLC4A8, PLEKHH2, LRRC1, GPATCH8, SRSF5, ATG7, PRTG, LEMD3, TSPAN9, LRRC27, THUMPD3, BAZ1B, TCHP, RASSF5, PNISR, DMWD, POLR3A, CYB5R4, PNPT1, PSKH1, ZNF587, SNAPC5, GOLIM4, SMYD3, PPP2R5C, ZNF486, NEDD4L, MTRF1, CHD9, APPL1, OSBPL7, TMPO, SLC25A37, GRHL2, PTPRJ, PRKX, DYNC2LI1, ZNF675, RSRC1, KLHL18, SMNDC1, CD44, USP6NL, ANKS6, SLC12A9, NF1, DLG3, FUT9, NMNAT1, MON2, HYCC2, TERF2, TRPM7, ST3GAL4, TMEM268, NTN1, DEAF1, HS2ST1, ZNF732, POLE2, CRBN, CSTF3, CIP2A, SASS6, SPDL1, ZNF138, CAMSAP2, ZNF18, ZNRF3, MTSS2, RIMOC1, IFT140, BMPR1B, KRIT1, ZNF517, ERBB4, TASOR, OXR1, ZBED4, MAK16, TIMM22, AVEN, RIN2, EPHA1, HDAC4, CENPP, XRCC1, CHD8, R3HCC1L, NSD1, RHOBTB3, REV3L, ZNF320, RPUSD2, CENPF, CASK, ZNF431, MAP2K4, HERPUD1, IMMT, MNT, TAF1, UNC50, ORC3, NUP210L, FBXO34, SBNO1, STRN, KMT2E, ASH1L, STAG1, PHF6, SZT2, GTF2H1, ATP8B1, TFAP2A, TBCEL, TLN1, ZC3H7A, MEAK7, TSLIG1, TOMM70, UBXN2B, SAXO6, RNF214, BRIP1, DICER1, KDM4B, NCAM2, CHST15, NR2C2, ZNF616, TINCR, CFAP206, JDP2, ZBTB38, ZNF704, OSBPL10, ASXL2, CFLAR, APC, CERT1, EXOSC3, RFX1, ZNF726, LACTB, TET1, SLC10A7, FRMD8, ZC3H8, SKIL, PPHLN1, KDM3A, ROCK1, STIL, ABR, KCTD18, CHAMP1, BAIAP2L1, TNK2, TOX4, ZNF429, SMG1, FCHSD2, SERINC3, SULT2B1, WDR62, ST8SIA4, WWC3, UBXN7, POLR1B, ENTR1, VIPR1, HAUS6, ERBIN, SLC25A33, TRAPPC10, FAF1, NIF3L1, FKRP, FBXO11, SHTN1, BMP4, NAA60, SMAD2, OSGIN2, PIK3R3, C1orf56, TANC2, TASP1, YY1AP1, SLC38A10, PXYLP1, PATZ1, GALNT10, PCYT1A, SEMA4C, RHOU, NDUFAF2, BHLHE40, MACF1, POLR1D, ZNF326, GEN1, TMTC2, WAC, NUMB, ARID1A, NDST2, CCDC61, MPHOSPH8, COG3, EML4, REEP1, ASXL1, RBM27, PUS7, ZBTB5, SMG6, ZNF680, BANP, ZSWIM9, PLEKHA5, ZNF519, LRIF1, ATRN, ERCC6L2, GREB1, RFX3, CTNNAL1, ZSCAN9, USP20, ZFYVE28, ANKRD17, QSER1, BIRC6, SIPA1L3, KCNK15, ARHGAP12, NEK9, CELSR1, RBM4, TSEN2, RING1, UBE2O, TRIM59, SIN3A, SETD7, BET1L, EIF4ENIF1, KIAA0232, JAK2, NGLY1, HAPSTR1, PSRC1, NBPF15, PPP2R5A, MCM8, STXBP3, KIAA0513, MORC2, BAZ2A, GOLGA4, ERLIN1, TMEM181, IQSEC1, RCOR1, USP53, UBAP2, TOM1L1, KIAA1217, GCLM, FAM168A, MAP3K13, RFX7, ACAP2, KCTD2, THSD4, GOLGA5, RPAP3, LYPD1, CEMIP2, RIGI, NGDN, NBEA, TARDBP, RADIL, ZNF280D, ARID4B, ZNF81, PAWR, CALCOCO2, FNIP1, ACOT8, TDP2, ANKRD11, LIMK1, MSH3, TADA2B, HIPK3, CRTC3, MSL1, KCTD21, RPS6KA2, LMO7, ASAP2, TGFBR2, PBX2, KNOP1, STXBP4, KIF16B, IVNS1ABP, DGKE, HERC1, HS1BP3, HOOK3, AVL9, JMJD1C, USP31, ACACA, LYST, ZNF451, PHIP, TGFBR1, LRIG2, MINDY1, TNFRSF1A, ZFYVE26, PLS1, ARMC7, AZIN1, ARMC9, SMARCA5, PPP4R3B, MRM3, HLA-A, SRD5A1, NCOA5, TLK1, INTS4, LRRFIP1, BSPRY, MAGI3, SFSWAP, CIRSR, SCRN3, AKAP13, GRIP1, NRDE2, AOPEP, HDIP1, PDHX, USP47, PDS5B, DENND1A, CEP104, MORC3, WRAP73, STX2, NCBP3, TTK, PHF3, XPO4, SMC2, NRF1, GAREM1, WTAP, TSPAN14, RUNX1, PKD2, OLA1, CHCHD3, PTPN13, TROAP, PHF12, ATXN7, MOSMO, SYDE2, MSI2, MTIF2, NLK, FOXA1, SRSF10, MLLT6, MED6, ZNF100, AGGF1, PUM1, TNKS2, GTF2B, MTMR14, ANKRD50, STN1, ZNF544, ATP8A2, LRFN1, SH3BP4, IFT88, RABGAP1L, RNF43, SMYD4, ZC3H15, ZNF875, ARFGEF1, GASK1A, UPF2, TMEM164, ZNF791, SSX2IP, POLR3C, LIN52, MECOM, TIMM8A, RUFY1, MAN1A2, NOAZFP, PLCB4, MIA3, SYNJ2, ZNF217, BRAP, ZNF251, AGAP1, SDE2, KATNAL1, HECTD4, ZMIZ1, AMMECR1, LRP5, LRRFIP2, OBI1, SMC1A, RCAN1, RAI1, OPHN1, ETS2, RTF1, METTL14, PCSK6, BRWD1, TMEM182, SLF2, HDAC11, PARD3B, BTBD10, LARGE1, HEATR5A, RAD21, ARID2, NBPF1, ESR1, ZMYM6, GPC6, PPP1R13B, BDH1, PANK1, XRCC3, ANKLE2, USP12, CHD2, TYW1B, SAFB2, ZNF573, ZNF644, ZFPL1, ZNF12, TRPM4, KIAA0586, ZNF264, NFKBIZ, POM121C, MAP3K5, BLM, LRP6, SIRT5, CDC5L, PARD6G, BRINP3, UTRN, ATRX, SETDB1, MED31, IFNAR2, RBFOX2, RAD54B, MAPKAPK5, POGZ, ARHGEF10L, ZNF33A, CDC25C, CHD7, CBR3, PCCA, KMT5B, SIPA1L1, C16orf46, RNF145, AGAP3, ZC3H14, WDR33, BBX, UBN2, RANBP10, VWA8, CLIP1, GSK3B, FBRSL1, PTPN9, ACBD6, RASA2, PUM2, CSNK1A1, ARHGAP10, FAM241A, UNKL, BAZ2B, MFSD8, FOCAD, KIF13A, SBNO2, ZNF490, ALPK1, BRCA2, BLOC1S6, VTI1A, CAMTA1, ZNF43, RARS2, FAR1, ZSWIM5, SCFD2, MTCL1, RANBP3, MECP2, NCOA7, TGS1, SH2D4A, TAOK1, ANKRD40, RGMA, ZNF250, UBR5, METTL4, RNF4, TTLL5, RNF19A, TCERG1, SDCCAG8, TYW1, PUS1, RSBN1L, GLI3, KATNIP, EIF3J, NDC80, SLC35D2, BLTP1, PIP5K1C, C2orf68, NEU3, TBC1D16, DENND2B, PDXDC1, CCDC88C, ATXN7L1, KANK2, ZRANB3, FKBP15, BTAF1, ZNF263, AXIN1, SGMS1, ZNF254, MASTL, PYCR3, APBB2, AKIRIN2, CAMK1D, DDX31, KIF20B, CCDC77, EIF3E, EIF4B, VPS13C, SPAG9, B9D2, MRTFB, RPRD2, PCIF1, TOP3A, ASPH, DPY19L4, CENPL, CCSER2, LETM1, INPP5A, MRTFA, ANK3, MPDZ, RBM25, LDLRAD4, GNPTAB, TCAIM, CLEC16A, VPS13A, TLK2, MICAL3, CAMSAP3, DEF8, DIDO1, SLC22A5, NUP153, MED9, UMAD1, GART, MTRES1, BDKRB2, ANO9, RBFA, DRAM1, SENP2, SLC25A42, PLEKHG6, CREB1, KICS2, MIER2, NUP205, PITPNB, SMDT1, DGCR8, CLPX, ATP2C2, KANK1, ZNF226, RNF220, SIN3B, GSAP, EHMT1, HOMEZ, ALKBH1, TRIM37, SPIRE2, GTF2H2, NELFA, PLPP5, RSF1, PCNX2, SOS1, AP2A2, PTPRU, NSMCE4A, HIVEP1, LAMA5, ADGRL2, ZNF146, TOR1AIP1, GOLGA2, MINDY3, DTNA, BIN3, TSKU, MRPS28, PTPRA, CCDC174, NAA16, ZNF813, CREBBP, SPATS2L, YBEY, GABBR1, TTBK2, FSAF1, LRRC8A, ZNF354A, PDE4DIP, CBX2, ANKS1A, ETFRF1, ERBB3, CHST8, PHF20L1, MCL1, EIF5, ANKRD13A, WDFY3, RFC1, EXOSC4, DCUN1D5, ZNF33B, DIP2C, FBXL20, ELF2, TSTD3P, MYB, ATF7, RC3H2, METTL2B, GTF2A1, STK39, STOX2, PCBD2, ZNF85, SLU7, ARHGAP39, ARVCF, EPC2, CDCA4, PHC3
